Paper: PMC12057189
Gene lists read by software from the paper's tables and supplementary files (Rummagene). Names were converted to human gene symbols, whatever the organism studied; row order is not kept.

Column: 12872_2025_4753_MOESM1_ESM.docx-1-Gene; 12872_2025_4753_MOESM1_ESM.docx-2-Gene
Genes (5): PCSK9, ABCC8, ADRB1, ACE, GLP1R
